Paper: PMC7371388
Gene lists read by software from the paper's tables and supplementary files (Rummagene). Names were converted to human gene symbols, whatever the organism studied; row order is not kept.

Column: bvaa051.nxml--Primers
Caption: gene; and p6–11 those downstream of the MEN1 gene. Primer sequences are shown in **Table 1**  Primer sequencesp1ForwardReversep2p3p4p5p6p7p8p9p10p11
Genes (5): EXOSC10, EXOSC2, EXOSC6, EXOSC8, EXOSC9
